Paper: PMC5033653 (part 8 of 20)
Gene lists read by software from the paper's tables and supplementary files (Rummagene). Names were converted to human gene symbols, whatever the organism studied; row order is not kept.

Column: NIHMS753666-supplement-2.xlsx-pSB285-GENE_IDS
Genes (2286): BRI3BP, FNIP1, GAS2L3, C10orf71, FREM1, MAN2C1, RTP1, OTOA, OR51I1, VWA1, CRYBA1, FASTKD2, SPATA6, POMT2, BTC, WDR83, TDG, SOS2, TTYH3, RBAK-RBAKDN, RNPC3, DNAH8, DRAXIN, RAD54B, DAO, MARF1, HDGFL2, URB2, ZAN, ESR1, KDM4C, FBF1, SLC6A15, ERICH6, KIAA0319L, ARFGEF1, FAXC, CTSC, MAGEB6, PALB2, RASA4B, ZCCHC4, DDX4, GABRR2, CCDC73, OPALIN, PPP1R9B, TGFBI, C2orf69, GOLGA8M, HNRNPUL2, TMEM147, SHOC1, UGGT2, PDE11A, OXLD1, PLCH2, RIPOR2, KIF2B, GLT6D1, ZMIZ2, HHIPL2, ADAMDEC1, ZNF707, SERGEF, LILRA6, DLX6, PLCB3, ZNF572, EEF1D, KRTAP4-9, TTC29, DNAH7, ATP8B3, COLEC12, DNAH14, SCRN3, MCM3AP, ADAMTSL1, PRAMEF4, ZNF655, ALG13, SORD, POLR1G, PRR36, RETREG1, FOXN3, MEI4, LRRTM1, ZNF721, IL17RE, ZNF350, UROS, CERS3, CA8, OGFOD1, RECQL, MRPL16, MCM7, BCAS1, GDF7, ATRX, TTLL8, RCN2, PRCC, TMEM121, ACTR5, TMC8, SLC24A3, GAGE2A, IGDCC4, C6orf132, ZFHX3, ABHD16B, HLA-A, LRRC3C, HENMT1, VCX3B, IZUMO4, BAIAP3, TAAR6, SH3GL3, ZFHX4, CCDC63, MYOF, ELP1, IFT46, FOXK2, DNAAF10, GTF3C4, HCN3, SLC22A15, AGMO, CASKIN1, ARHGAP32, MYRIP, RGS22, LIMK2, SLC9B2, DPP7, WNT11, IPO9, STK11IP, LGR5, ADPGK, KIAA1210, ZNF729, NIT1, ZNF749, EIF2S3B, OTP, SORBS2, SYCP2, GPR139, AFDN, PGA5, C1orf87, GABRR1, BLNK, AXIN1, KIF5B, APOL2, ITPR2, DDI1, SARDH, PLA2G3, MAML3, ARHGEF28, PTPN21, TAF1B, SORBS3, P3H2, SMC2, CD163L1, MRPS12, TARS1, AHNAK, GP1BA, SPRY4, METTL9, PCDHB12, HAP1, TPRX1, IGFN1, CAT, LGALS13, MAP9, TUBGCP4, TRIM36, IDH2, TAF6L, TFAP2C, KRTAP10-12, MCF2L2, CUL4A, BCR, DBH, TRAK1, ADH6, ZKSCAN7, TMEM128, USP31, OR4F17, AHDC1, ARG2, PCNX2, ZNF81, PODXL, GABPB1, GSTK1, URB1, MARCHF9, ACACB, NAGLU, WDR45B, OR2A5, SEL1L2, VCX, TSSK2, IGSF10, FAM222A, NOC4L, TEX38, ZNF93, AGL, ODAD1, INSM1, GRAMD4, NPC1, CCDC177, DNAJC21, GNLY, ATP2C2, HDAC5, SLC2A8, TAL1, CMTM8, SMARCA4, AKAP11, LRRC26, CYP4F3, PLPP5, HOXB2, ZNF644, TP53TG3D, SCARF1, FRS3, MELTF, INVS, SPATA6L, AHNAK2, AKAP8, OR5T3, FANCD2, ULBP3, NUTM2D, MANEA, CD164, ZNF674, WDR20, ZSCAN22, RAI1, TECTA, SON, HLA-DQB1, ILK, DGKZ, TTI1, SIL1, CNTROB, POR, TUBE1, KRTAP10-2, FAM8A1, IPO11, CETN1, FLVCR1, DHX35, SCN1A, POLE, ZC3H11D, RTP5, SPTB, OSBP2, NKAPD1, CDK11A, TTLL7, GNPAT, LRIG3, CNPY4, VTN, LRSAM1, ZSCAN5B, ZNF90, PLG, XIRP2, CRYZL1, UNC79, DIP2B, SHANK3, ZNF366, ITIH6, CHD3, COL9A2, TLN1, CCDC149, KIF15, CLCN1, PSG5, PKHD1, MBD2, WFDC1, KMT2E, CARD9, ROPN1L, AADACL3, CCR4, CRNN, EYS, PDZD2, EPCAM, TYW3, SLX4, ZNF20, NOP16, BPGM, PRRT3, BTBD2, MAST3, CDK11B, HNRNPD, VPS13C, ANAPC1, SEC16A, TMPRSS13, SLC16A7, PLA2G4E, LPA, CMYA5, PDE12, IGFBP1, OR10AG1, KIF18B, FANK1, ZC2HC1A, AREL1, PPHLN1, RIPPLY1, MEP1B, NDUFV2, OR10G3, CACNA1D, NCOA6, SHISA7, RHO, CFAP100, CCDC136, TNS1, ZSCAN5A, ZC3H3, RAD9B, PIGQ, CCNB3, ADAMTSL3, TMEM184A, SSH2, CLIP3, NOS1, NEXN, SHANK1, RECQL4, NIPA1, MPEG1, PCDH15, SECISBP2, ASPM, TNK2, TMCO4, ZMYM5, IQCC, DIS3L2, GAREM2, COL6A1, FNDC3B, ZNF708, CDC42EP3, ZXDC, MRPL13, NBPF1, LRBA, GPR87, IMPDH2, NEK1, TENT5A, C1orf94, PCSK5, GOLGA8S, OR8G5, KIR3DL1, MRPL21, CPS1, ASMTL, ABTB1, TNFRSF11B, CALML5, PITPNA, TLN2, ELFN1, ALPK1, AQP10, CYP39A1, GOLGA8H, NANS, APBA2, TKFC, KIAA1549L, KLF4, POTEF, OR2T35, TRIM31, RBM10, GAPVD1, BRD4, ZNF736, GSDME, SYT15, TC2N, COL28A1, HIP1, PCDHB15, CLHC1, BTN2A1, CLBA1, SPOCK2, VAMP5, F5, P2RX7, ADAM12, SVEP1, TRIM24, MLKL, OR4K15, CSMD1, FRY, CAPN3, ZNF286A, FHL3, MARCHF6, DRD4, PPEF2, PABPC3, PNPLA7, PPP6R2, GBE1, WDR24, SNX14, SIRPA, SAMD1, PHKG1, EMILIN1, DDR1, HDLBP, POLB, CEP170B, SNX9, NCAPD2, THRSP, WAC, ARHGEF5, IL10RA, EPHA2, ANKLE1, YEATS2, PRRC2C, TMEM52, TSNAXIP1, SHPK, KRTAP5-7, P2RX6, GJE1, ABCG5, C9orf72, VPS13A, ZNF571, MAPK8IP1, PWWP2A, SENP6, GPR61, GLIPR1L2, ARR3, OCA2, SLC27A4, FAM186A, NAALADL2, DGKQ, CCNJ, ZXDA, KATNIP, CLCN2, WDR27, DNAH3, PATE3, THEM4, BCL11B, FMNL1, CYB561, GPBP1, TGM6, ELMO1, COL8A1, ERICH5, ROS1, TJAP1, DMRTA2, TNNC1, DNAAF2, PLIN1, ZNF681, ZNF443, TRIM40, DOK5, NCSTN, AFG2A, KRT10, PSG1, CTU2, ETV3L, NHP2, HEATR5A, RADIL, RCAN2, PPP2R3A, ACAD11, ADARB2, ARPC1B, ATF7IP2, NCKIPSD, CPEB2, GOLGA6D, RBM44, TTN, PAPLN, GRB7, ZNF419, SESN2, PCNT, SIX6, FAM47C, PCDHGA12, TIGD1, ZNF429, EPS8L2, GRIN3B, ADAMTS4, FMO3, ZNF343, MYH7B, FANCA, TEX2, MORN1, ESYT2, EPYC, MN1, DNASE2, CD300E, TBX21, MUCL3, KBTBD8, PLCH1, ASCL1, ACAA1, ZNF783, MIS18BP1, C9orf85, IFRD2, VEGFA, KTN1, AK2, PLBD1, PHKG2, FAM91A1, ARAP3, PGBD4, HK1, ITGA11, FGL2, SPRN, TBC1D30, FBRSL1, SMC6, KRT4, TUBB4A, FANCG, GZMM, TFCP2, STEAP1, KRT36, PWWP3A, ERFE, MSLN, RPS6KA5, RHCE, TSPEAR, KCNK13, CACNB1, TET2, EVX2, SENP5, DDX50, ZNF506, CCRL2, SLC19A1, NFE2L3, VPS16, KRTAP5-5, RBM27, CABP5, NOP9, H1-2, ABCA4, MTERF1, TEX13B, CDKL5, SH3RF3, LETM1, WDR90, CCDC7, ABHD17A, KRTAP4-8, FOXO1, IFIH1, MBD5, POU2F1, IL17C, INTU, LRIG2, TACC2, HAL, AKNAD1, KRT83, HGF, HAPLN3, USP8, TPSAB1, SETD7, MMP1, SPMIP8, SLC49A3, PLCD1, CYBC1, ADHFE1, RNF19B, DNAH1, LNP1, PCDHA9, MUC20, SPATC1, FAM174C, STRN3, KRT78, PDZRN4, DOCK3, NCOA2, PPM1N, ZBED1, VWF, ZNF318, CHIA, TOP6BL, DUOXA2, VEZF1, NEB, BBS12, PPP1R21, HGSNAT, C3orf62, NKX2-3, RBM33, ZNF879, TENM1, GOLGA8N, CFI, FCSK, TMPRSS2, MUC12, UBTD1, CDHR5, MAP3K20, SLC7A2, BICRA, NWD1, DCHS2, ERCC4, AHCTF1, AJAP1, ZBBX, IQSEC3, INSRR, RIPOR3, NLRC5, GJA3, IQGAP1, ZDHHC7, LRRC31, FBXO24, UBXN4, JAG1, SI, TAF1A, PLXND1, ANGPTL6, SPTA1, SLC60A2, SLC44A1, PCDHGA7, IFT172, CNGA2, PATJ, KRTAP4-11, MKS1, WARS1, ROBO3, AGRN, ATF4, CLEC4E, NR1D2, PILRB, PRKRA, ZNF502, INHA, TSPY8, FBLN1, ARSD, SPTBN5, PDE4D, URI1, TAF1L, MICAL2, IGFL1, TRPM2, NBPF6, CYP2D6, TCFL5, ZBED5, TREM2, C5orf47, NOTCH1, SPTY2D1, CUL4B, CAPNS1, TDRD5, PTPN5, DLEC1, HPSE, ADAMTS14, SLC9A6, MARCO, C6, RAF1, BCAS3, BCORL1, CDCP2, EP400, GGA1, ZNF665, RNPEP, ANHX, ZNF91, ZDBF2, CEP85, USP44, BICDL2, FAT1, MYF6, MICAL3, ZNF384, ZNF276, MFAP3L, DHRS2, TRMT13, CNTN5, KIF14, SESN1, LAMB3, WIPF3, TICAM1, NCAPH, TSC2, ARHGAP17, SCGB3A1, POTEG, FOXD4L3, NRN1L, HRCT1, CLCA2, MCM4, OR2H1, INAVA, TAF4, EGFL7, CAPN1, SPAG8, CPSF1, FOSL1, DKK1, PRR11, PADI1, REV1, CLEC4F, ZNF525, CEMIP2, FASN, ZNF526, IVNS1ABP, IGSF9B, RABL6, TCHP, GDF11, LARGE2, UBR3, ZNF683, GSTO1, NAV2, HAUS1, NPIPB13, FOXD4L1, UCMA, ATXN2, CAPN11, APTX, KDELR3, ARHGAP21, ERCC6L2, FLT1, KLC2, TRPM1, TBC1D9B, LVRN, CFAP65, R3HCC1L, CYP2B6, ZNF613, KIF1A, CTBS, SPEN, HERC2, CAPG, BICD2, XRN1, ENDOG, CHTF18, MRTFA, CFAP57, DNAH10, ADAMTS2, GAK, MAST2, PAX2, FAT3, SNAI3, TRPM5, PER3, SSC5D, MSH6, CCDC170, RSRC1, CENPB, PDILT, TNR, OR14K1, FRMPD3, PRKDC, CUX1, SLC47A1, ACKR3, RNF19A, VIT, KBTBD7, ERAP2, USH2A, IL1R2, INPP4A, TRIM45, RCN1, CSF2RA, SCTR, INF2, WDR25, MAEL, BABAM2, TTF1, CITED4, KMT2C, PLEKHG6, OR4L1, AGAP6, PTGDR, AFAP1L2, BAHD1, UQCC1, CWH43, EFR3A, GCNA, PCED1A, TASOR2, PLXNB1, CDH5, CD34, PRAMEF1, HMCN1, UHRF2, TCTN3, CXCL10, MYO1H, DNAAF3, NEFH, GOLGA5, TPRG1L, FAM170A, FCHO1, PIGS, LRRC7, AP5Z1, PHAX, ZNF98, POU2F2, GON4L, GPATCH3, WRAP73, EPX, KIAA0586, PRB2, VWA2, LRRC51, ADGRV1, XRRA1, DLX5, HSF4, ZNF835, SUSD6, ZNF208, FLACC1, RBM17, ECPAS, POLR3A, AMHR2, ZNF850, ING1, CFAP46, CBX2, GOLGA8O, EML4, KRT77, HSPA14, CHCHD10, MKRN1, SYNE1, MMP16, KPNA6, D2HGDH, SAA4, CNMD, NPIPB12, RC3H1, VPS13D, ELP4, SPDL1, IQUB, METTL16, NUAK1, FIS1, AR, MED6, CHST13, COL14A1, KRTAP4-16, LAMB2, CNTNAP3, MVK, LRP1B, KDM4D, MYOM1, MYO1D, ABL2, ERLEC1, TMEM44, MEGF11, ENTPD2, TNS3, CNOT6L, CFAP54, RNF5, PITPNM2, C16orf96, CEP120, BCL6, IRF2BPL, TEKT4, ACTL6B, SYT6, TSLIG2, UBAP1, RPTN, KIF9, LMF2, TMPO, VPS8, NPC1L1, PGAP6, PPP1R27, PRICKLE3, SERPINB6, ZNF623, C7orf25, NUTM2F, OR2L13, TMEM80, ZNF66, VGLL3, ZNF214, CGNL1, MRPL49, PIEZO1, RRBP1, TRPA1, ALX1, MUC1, DNAH11, PARP8, ATP6V1C2, BLZF1, ZNF496, IL17RA, MAGI1, OR1J4, PPM1M, RAB11FIP1, SMC1B, SP9, ASH1L, PUS7L, ZBTB11, HSP90AA1, HLA-DQA2, IGF2R, RP1, WASL, GHRL, ZNF575, ATRN, BTN3A3, TF, FEZF1, IQCN, PTPRB, URGCP, OR51S1, LRRC38, HTT, TMEM154, MAGEC1, KRT86, ASXL3, WIZ, PLIN3, TNRC6C, ZNF284, ZP2, DMBT1, OXER1, CADPS, OR8J3, RNASET2, CHST15, SRCAP, GPR42, ODR4, ZNF71, TK2, ULK4, PRG4, ASCL2, C2CD4A, SHC2, CAPN12, APMAP, TRIOBP, PAX1, AP3M2, SMARCA2, PARD6B, DHRS7C, SPATA13, POM121, CCDC62, ALK, ZNF235, TBX5, LIG4, ZNF700, BLVRB, MEX3D, TP53AIP1, MYH13, INPP5J, CHRNB2, HDHD5, BSPRY, TRIM11, FUT1, IGSF8, NADK2, HSPB3, KRTAP4-7, TPSD1, PPM1D, USP34, INPP5F, KDM5D, FABP1, SHMT1, C10orf67, DDX20, FAAP20, KMT5A, ZXDB, WDR19, PSPN, CCSER2, PLVAP, ST6GALNAC2, ZSWIM4, FUT2, HLA-DQA1, CPNE1, UGT1A1, PPP1R3A, SPEM2, LAMA4, GAMT, TEDC1, HDDC2, GSS, LMO7, AUTS2, DCST1, GAD2, UTS2R, ARHGAP5, KRTAP9-1, ZNF875, MCF2, DNAJC13, COG7, CXCL2, ACER1, PKHD1L1, RSBN1, PHF12, KLK5, LAMA5, HSD11B2, WDR62, LUC7L2, SKOR1, SCAF4, RABL2B, OSGIN1, PRSS21, MIB2, CLEC6A, NTSR1, ZC3H4, CASZ1, GGA2, SNTB1, MUC19, MUC21, TCAF1, TPSB2, DHCR7, ADAM29, ANKRD30B, MUC2, CBY3, FAM161B, TMEM88, TM4SF18, PEX6, MAP3K10, KRTAP5-8, GPR137, TTC28, WDR93, GCKR, GID4, ZSWIM6, CHL1, ATP6V0A1, LIMCH1, KRTAP10-1, SLC7A11, IL1RAPL2, MAMDC4, TOX, GCAT, JPH1, PTPRN2, MBD3L3, SH3PXD2A, DST, ZNF519, AMIGO2, ZBTB32, KRT2, LIMS2, NABP2, PILRA, SCYL1, GOT1, C14orf39, CHGA, NMRK1, SLIT2, POU6F2, MEAK7, BEND7, IPO5, CHAC2, OBSCN, BRINP1, NLN, ZNF224, OR4B1, ACADM, MYH9, FLG2, RPL14, GPR18, FBXW2, CLPB, TMF1, SOBP, CEP126, ABCA6, MDC1, ICOSLG, ATRNL1, NACA, ALAS2, OR4X2, MBOAT2, TMEM59, HLA-DRB1, RBPJL, PLA2G4D, ZNF615, TRPM3, RERE, TNPO1, TRPM6, GEN1, BLM, TLE2, POTEM, ANKDD1B, MUC17, USF3, ESPNL, KY, SEC63, ACTL8, ARHGEF7, PIGO, GPR17, CCDC88C, FOXD4L5, RNF40, NRG2, DNAH6, ZFP69B, ANO5, OR2D2, RALGAPB, EMSY, AGXT2, DSCAM, NIN, EIF4E3, ECM2, FUCA1, TEX14, FAM217B, POGZ, NDUFB10, MANSC1, PRX, SPAG16, NOM1, CABP1, NDOR1, DNAH9, SLC29A4, STARD7, ZNF566, MECP2, MRPS9, ADAMTS18, VCX3A, SLC12A1, TMEM145, POFUT2, ENDOU, HDAC2, LRP1, MESP1, WDR1, TRIP11, SPICE1, C10orf53, POU4F1, TRIM74, MADCAM1, PEX5, UNC80, FOXA1, LAMA2, SF3A2, SEMA4G, LCTL, PARP1, HLA-B, PAK1IP1, C11orf24, SLC46A2, UTRN, DEUP1, SEC24D, HLA-DRB5, KIAA0040, SPECC1, RTEL1, AGAP4, TRMT5, GLP2R, MYO7A, THAP6, ATM, BSN, ADAMTS7, SHISA9, ARID1B, TOM1, GAN, HSF1, TMEM79, COL27A1, FSIP2, FBXL22, SETD6, ATXN3, ADRA1D, ARVCF, THADA, ZNF626, UBAP2L, TRPV6, HABP2, NSUN3, ALKBH3, KLC1, MUC4, BCKDHB, SP8, FAM107A, NPIPA5, IQCF1, HPR, LEFTY2, KRT1, LLGL1, SLAIN1, RIC3, GOLGA1, MGST1, UBTD2, KRTAP5-3, CFAP141, FOXL1, TARBP1, TSHZ1, APOBEC4, LGI3, ZBTB49, SPEG, KRTAP5-10, CAPSL, PLEKHA5, CCNJL, GAGE10, INSR, SHROOM3, ACOT12, USP6, FABP4, C11orf91, ITPK1, TIMCC, RPGRIP1L, BAG4, ABCA13, DENND2C, CFAP44, KANK1, PLEKHA8, LRRIQ1, PTCH1, SLC2A7, EHBP1L1, CHD1L, FSTL3, SLC9A9, PAX4, PRDM12, USP17L18, TBC1D22B, BRCA2, MED4, RGS12, RPS6KA1, RASAL3, TAAR2, RARRES1, GGTLC2, SURF2, BUB1, NOMO1, OR6B1, EZR, NKAPL, LRP2, DNAJB7, POTEH, OR11H1, MUC7, NRG1, EME2, GUCA1C, SPG11, ATP1A3, SNAP91, ANXA6, ZNF808, GRIP1, NIPBL, KIF27, ISCU, SERPINA6, LPIN1, GAS2L1, FOXF2, SMG6, MUC16, SCAF1, RLN2, MTCL1, MYB, EFNB1, SAAL1, PIKFYVE, ARHGAP22, SV2A, MRGPRX4, TBC1D17, ZFP62, PCDHB14, GCSH, MYO9B, KRTAP10-8, ZNF565, CEP41, ZNF792, FAM47A, CTC1, SMG8, MAFA, LURAP1L, CARD10, CLEC16A, JAG2, SPATA2L, KRTAP1-1, ZNF664, C12orf76, RFWD3, PLPP6, SACK1F, OR3A1, SDK1, GPSM2, OR10H3, TSR1, SYNE2, APOB, RAD51D, PCDHGB4, SYTL2, ROR2, TMPRSS7, DENND4A, R3HDM2, GLRA1, RAP1GAP2, SLC12A5, FSCB, CCDC125, PRAMEF10, EPSTI1, CSF2RB, KIF26A, IDI1, ABCC4, FHAD1, SREBF1, SH3GLB2, PLEKHN1, NALF1, FAM185A, RPGR, TMEM150B, BAZ1A, NFIC, CYP4A11, SPR, PGC, PAEP, CCDC88B, OSBPL7, RGPD3, CHRNA2, PCLO, ZBTB1, UBE3D, CNDP1, DCHS1, SETD1B, SLC2A4RG, APOBR, ZNF57, GAB2, DPH2, TXNDC2, MYO7B, PICK1, DUSP6, TNRC18, C2CD4C, MDH1B, EBLN2, CCDC14, NDUFB11, AP3M1, NUP214, PRB1, AP2A2, ZNF543, FZD6, HELZ2, SPEF2, KREMEN2, PTPRZ1, TRPV4, CEP192, GAGE12J, CYP3A5, AGBL3, UNKL, C12orf42, FCGR2A, ELL, ADGRA3, BCL7B, POU6F1, TSPYL6, NHS, CNTNAP3B, IFI44L, EPS8, KIF17, IGFBPL1, ATP13A3, POLG, CHD9, LDHA, ATAD2B, FHOD3, ZNF585B, AKAP12, MAGEB1, ELOVL4, QRICH2, SLC22A31, LCORL, SLC22A23, SLC26A1, FNDC5, PROSER2, TENM2, CNNM3, ZNF837, CAMKK2, PTDSS2, RLBP1, CATSPER3, EDIL3, PRR12, TJP3, MZT2B, LMTK3, AMY2B, ZNF212, LILRB5, NUP107, SCN5A, SYNJ2, SPANXC, GPX1, CCDC148, APC, DSG2, VASN, CFAP43, CNOT2, ZNF141, TYRO3, PLXNB3, MAP4, SUN2, WSB2, FNDC1, ZNF778, METRNL, OR10H1, SYT11, MISP, PLEC, NOTCH2, SLC6A3, MPRIP, ZNF880, MRPL2, KLHL20, USP17L17, NCF1, HERC1, FAM120B, IQSEC2, HS3ST4, C5orf58, KDM2B, LRRC43, GOLGA8Q, NOTCH4, ARHGEF40, SLC34A1, NPY1R, SCAMP2, RNF111, TGFBR3, SEMA3D, EVI5, ARHGAP4, LUZP1, GRIN2A, RAMP3, HLA-C, NEBL, SIDT1, GDE1, ATP2B3, ZC3H18, TBP, OR8K5, MCF2L, OR6J1, HDGF, PPRC1, EMC1, SERPINA3, KDM6B, ATXN7, INTS4, OR10H5, CLPP, F12, NTNG2, C2CD3, HOOK1, RBSN, FMOD, MAN2B2, GPR39, ZSCAN10, CPED1, SDC3, DOT1L, CDR2L, H1-8, PLIN4, TUBB8B, TRIM39, SLC9C1, ANKRD30A, CCDC60, RNF17, MC2R, SLITRK1, CASP14, IQGAP2, ZNF16, ARID5A, CASR, EGFLAM, MPDZ, NUDT12, FREM3, DAPK1, TMEM255B, OR2T4, ANK2, ASTN2, MMRN1, DTNBP1, TXNDC12, MUC22, MYBPC3, MTIF2, HROB, CENPV, CCDC86, ESRRA, GMIP, ITIH5, HYDIN, DZIP1L, FPGS, SVIL, DENND2D, WHRN, SALL3, FAM110C, ZFAND4, AKAP9, EPOR, MAGI3, RNF103, TGOLN2, AQP9, SUGCT, SIGLECL1, UGT2B4, ITGB2, DTX4, ARMCX4, NKX2-6, TPTE2, OR11G2, WDR89, CNNM2, ANKRD18A, CACNA2D1, FAM209B, TONSL, TMEM38A, SPNS3, LRIF1, SEL1L3, OR4D9, TAFA3, ADAMTS13, MTARC1, PRAMEF2, CRAMP1, FAN1, RASGRP3, ZBTB38, KRTAP5-1, INSYN2A, AKAP6, BMP2K, LTN1, MTRR, FRMPD2, HCK, VPS26A, HBZ, PHKB, PSG9, PIK3C2A, DROSHA, MTPAP, SPRR3, MTHFD2L, E2F4, FCHO2, CDKL3, SLC22A10, TDRD7, COL6A3, AHRR, FBLN2, EPHA7, ERO1A, AXL, SRBD1, CLEC18A, ALMS1, SETD4, PCP2, ZNF132, CCDC178, RAD51AP1, UGT2B11, EXD3, RAD50, SIRPG, KCTD11, BEAN1, TRPM7, CGREF1, SUMF2, S100PBP, PRSS36, MRTFB, HMMR, RP1L1, IL3, DENND2B, NEUROD1, IL6, ADGRF1, MYH6, CYP2C19, RAD21, SARM1, APLP2, ZNF587, SLC25A47, SLCO4C1, TRIM44, MEF2A, LEMD3, FREM2, MOV10L1, TMEM253, AHR, FRMPD1, FBN3, OR6M1, SORBS1, SOX18, BTBD7, PGGT1B, ARK2N, ANKRD33, ENGASE, ACR, LAMP1, MDGA1, APC2, ZIC5, AVEN, FHDC1, MRPL23, VRK2, PRB4, ZCCHC2, ASPN, DSG3, ZNF469, ITCH, TYMP, ADAM33, AGAP5, BDNF, SLC22A13, IL1RAPL1, MERTK, RNF31, DGCR2, AFF1, SLC25A30, DSPP, FOXP4, RLF, POLK, AK3, SLC6A16, SLC12A4, ZWINT, MYLK, EVL, GSPT1, CYB5R4, XYLT1, SYPL1, PCDHB10, MTMR11, LRRC37A, SH3BP1, ESX1, OR5M3, TTC7A, PER1, NDUFV3, EPS8L1, CARTPT, EID2, ATP2A2, CRYL1, IGFBP2, OR4K13, CDHR1, SIX3, PI16, CHEK1, IREB2, TOMM40, TANK, RBMXL3, IBTK, MSH3, SENP3, MOGS, RNF25, MUC5B, ARAP2, CD177, SPDYE1, ABTB2, FOXO6, CFAP52, CDCA2, CLK2, FAT2, BRF1, CACNA1A, SLAMF8, SLC12A2, UPK1A, TMEM131L, SEPTIN7, OR2T34, LIAT1, ATXN1, SORL1, NEMF, RNMT, KIF1B, GARIN5A, GEMIN5, NGDN, KRT18, TARDBP, DISP2, GPER1, CYP2R1, GPRIN2, ANKRD7, PKD1, PLEKHM3, ZNF772, ARHGAP10, ZFYVE26, ZBTB20, DRG2, DNASE1L2, EXD1, ERVV-2, BLTP2, KIR2DL3, B4GALT7, SLC37A4, ZNF107, NUP98, ZDHHC11, CPZ, FAM227A, KRTAP19-1, SERINC1, CERT1, ANKK1, EML6, BRD10, CYP1A2, MTR, PRDM9, MGAT5B, GHSR, SPRED2, PYGM, ASPH, WAS, MYO15A, ELANE, LSM14A, TAP1, PMEL, HP1BP3, MBNL2, TSPO, SFT2D3, AMBP, SOX17, GATD3, TCHH, TMEM117, FRYL, CD46, PIK3R1, UNC45B, AP3B1, SMPD1, ZNF540, PCDHA4, NCF2, COQ8A, RASGEF1B, HIVEP3, SLC2A4, TRIM58, SMYD3, ZNF230, GGN, WDR81, USP4, ARPP21, NT5E, ALOX15B, CCDC40, MCC, DUOX1, MCM3, PLEKHH3, LIPT2, ZMAT1, ZNF853, CSN2, FNBP4, CAPN14, ZNF180, GAL3ST2, FER, UBXN6, DIP2A, NPIPA8, CAPN5, NPIPB6, OGFR, MROH9, CPXM1, ADGRA2, SF3B1, UPF2, C1QL2, PLEKHF1, E2F2, NPIPB11, KRTAP9-2, GP1BB, CNTRL, NACAD, AMPD1, NLRP6, RHBDL2, P2RX5, OR2T2, KRTAP5-4, UTP14A, LRCH4, ANXA10, TBC1D23, ZNF732, CFLAR, CAPN15, SLCO1A2, BIRC6, IL21R, PRDX5, NFIA, MLYCD, TRIM5, CEP162, AHCY, HNF4G, TOR1AIP1, CFAP90, FUCA2, GAS6, ANKRD6, CEP164, KIAA1586, PLA2G1B, LRRC37A2, RPL3L, FBXO27, MMACHC, AKR1C3, OR2F1, LMOD1, SDHD, SSTR1, TUBGCP6, TG, FOXM1, ATAT1, OLFML2A, CTBP2, RYK, ATP1B4, ADGRE1, DNAH5, VSIG10L, CRIP3, PRTG, SLC34A3, ZNF714, IGSF22, LRRC53, SDK2, AGAP3, FBN2, INTS15, PKDREJ, DCAF8L2, ATN1, KRTAP2-2, NEK3, PPFIA1, ANKZF1, ANXA4, NLRP1, POLRMT, TNXB, RGS9BP, ACOXL, SCN4A, ADGRG4, UBN1, FADS6, VPS41, LRRC17, RBFOX2, ENAM, CR1L, POTEE, NRG3, DPT, GOLGB1, OR51A4, FAAP100, HECTD4, LTBP4, CFAP61, XKR9, ANO6, LRGUK, ZNF514, AK9, MAU2, KLHL6, OGDH, DUSP19, RAD54L2, SH2B3, GCNT7, SLC22A14, CD109, ERG, LIFR, NUP153, DRC7, KCNC3, GMNC, TLR5, PKD2L2, DNAAF5, C1QL4, RBM39, NR6A1, AFMID, GALNT12, HRNR, DCDC1, SLC25A31, MYO5B, SAMD7, OR2A7, CYP27A1, SURF6, GFI1B, MUC6, PRRT2, POLA1, METTL5, KCNN3, PPARGC1B, MGAM2, DNAH17, ZPBP, ZC3H14, ZC3H13, ZNF780A, SMOC2, USP49, CELSR2, IVL, CHD8, KL, PELP1, ALDH18A1, DAB2IP, KIF13B, FLG, DISC1, CLIP1, OR52E6, KAT6B, CHUK, MCTP1, AFTPH, MAGI2, ARAP1, CPNE2, TIGD4, GLI3, GPSM1, SLC9B1, LRP12, TSHZ2, PTPRQ, CDC7, NCR3, PHLPP1, FAM151A, FBXL14, DPY19L2, KRTAP9-8, ZNF106, MTA1, NUP210, SFMBT2, SAPCD2, WWC3, IP6K1, ZNF677, HSPG2, ABCA3, BAZ2B, OTOP1, ZNF786, MOK, KRTAP4-2, CLIP4, AKR7A3, PIPOX, PRR23A, NXNL1, SLC16A5, ZDHHC8, ADCY10, CX3CL1, CRBN, FANCF, TMEM39B, UBXN1, ASTN1, KIF19, DAAM2, NISCH, SLC45A1, PIGN, LENG1, EFL1, AP4E1, NCOR1
